Paper: PMC11530131
Source: Rummagene, which extracts columns of genes from supplementary tables. Genes are given as human symbols even where the study used another organism, and not in the table's order.

Column: jciinsight-9-182469-s309.pdf-2-Flow_Cytometry_antibodies
Genes (9): CCR7, CD86, CD24, CD80, BTLA, PTPRC, ITGAE, CD274, ALDH2

Column: jciinsight-9-182469-s309.pdf-5-CD11c
Genes (12): IRF8, IRF4, BATF3, CSF1R, BTLA, ID2, IL10, CD274, CX3CR1, ALDH2, GAPDH, CLEC9A
